Source: Rummagene, which extracts columns of genes from supplementary tables. Genes are given as human symbols even where the study used another organism, and not in the table's order.

Genes (13): HNRNPA2B1, DOCK9, ITGA1, KCND2, NEK10, NRXN1, TXNIP, PDE4D, EML6, FOXP2, RUNX1T1, LRBA, LMNTD1
Column: 41380_2022_1796_MOESM7_ESM.docx-0-Gene
Caption: point-biserial correlation was performed. Results of this correlation analysis are provided in S. Table **7**  Supplementary Table 7

Genes (150): FAP, JDP2, LUZP2, SLC6A11, ANGPTL4, INSYN2B, TPD52L1, SGCD, KIAA1217, PLXNA4, PPP1R3C, ITPRID1, FRMPD4, KCNIP1, DPP10, CTXND1, CALN1, KSR2, GPC5, KCNJ16, ADGRB3, TMTC2, CSMD2, FRMD4A, ABTB3, SLC1A2, MAOA, PTCH1, HILPDA, TMEM108, PLOD2, GABBR2, SPARCL1, ADAMTS9, DPYSL3, ALDH1A1, NALF1, NKAIN3, TENM2, DGKI, TGFB2, GREB1L, SAMD4A, CDH4, CACNA2D3, KCNN2, SNAP25, MEIS2, EGLN3, SDS, POU6F2, SEMA3E, CABLES1, UNC79, GRIP1, ID2, LRAT, CA8, GRID2, PCLO, ESRRG, CHI3L1, RIMS1, KCNJ3, TUBA1A, SORCS3, LRMDA, DGKB, NRXN1, EFNA5, MAOB, EDNRB, MARCHF3, CPAMD8, RGS20, CACNB2, DOCK10, CRB1, KCND2, RETREG1, LGR6, PRUNE2, CHST9, ARHGAP22, SLC38A1, HPSE2, LRRC3B, CADM2, PDK4, CADPS, PFKFB2, FHOD3, CA12, CRYAB, SLC4A4, VAV3, TOX, VCAN, GABRB1, HSPB8, TNR, SLC35F1, BRINP3, LRRC4C, ATP10B, BAG3, APOC1, TENM3, DCLK1, GLIS3, MACROD2, ME1, MRAS, SLC1A3, MKX, RASD1, CHST11, TNC, GABRB3, FRMD5, RGS6, DCHS2, MSMO1, DLGAP1, NLGN4X, PMP2, ABI3BP, CYP4F12, PTPRT, KIF6, RALYL, GRIA4, TTN, MT2A, SPOCK1, B3GAT2, NRXN3, NRSN1, OSGIN2, MT1M, ALK, CD44, ZNF365, FSTL5, SCD, STXBP5L, SHISA9, TMC1, GPR158, SHISA6
Column: 41380_2022_1796_MOESM3_ESM.xlsx-Astrocytes-gene
Caption: comparisons with the Bonferroni method. Marker genes per cluster are provided in S. Table **3**  Supplementary Table 3

Genes (484): SDK1, RNF43, PLXNC1, ST6GALNAC3, KANK4, PRICKLE1, FRMD4A, MYL9, PAK3, USP53, EBF1, PRELID2, ADAMTSL3, CALD1, TRPC3, KCNK2, SRGAP2B, ELOVL5, DGKH, COL1A2, DISC1, PLXDC1, DNAH14, NOS1AP, NR4A1, RANBP17, ITIH5, JAM3, MCTP2, TPST1, SLC16A6, RAPGEF5, NUAK1, PDZRN3, PTGIS, NLGN1, ZEB1, IL1R1, HECW2, TGFBR2, ACVR1, PARP14, KAZN, FOSL2, CAVIN2, PROS1, KIAA0825, ARHGEF28, BBS9, SLIT3, ATP8A2, SH3KBP1, SLC22A23, ST3GAL6, DSP, TBX15, DCDC2, GALNTL6, GRK5, NHSL2, DIAPH2, KIRREL1, XAF1, THSD7B, PCBP3, ADAMTS15, NDST4, GLUL, COL13A1, COL3A1, BNC2, THBS2, SLC6A13, PPM1H, CCDC148, SLC24A3, CASP4, LRRK1, PIP5K1B, COL5A1, PDE3A, ABCA10, CEMIP, PDE5A, PLCB4, CTNNAL1, KCNK17, NHS, EBF2, SLC2A3, PDLIM1, KANK3, TGFBR3, DCN, GPC3, CPED1, CREB3L2, COL4A3, EDIL3, FMO2, OSBPL10, SLC16A7, OGN, BACH2, PPFIBP1, ANGPT2, ZNF331, SLCO1A2, TUSC3, CREM, CFAP69, ELL2, CUBN, AFF3, SLCO2B1, NID1, ABCA4, BMP5, SCARB1, SNED1, BICC1, PRKG2, ENPP6, PTPRG, HLF, ASS1, SV2B, SH3BP5, FBXL2, LAMC1, PPP1CB, KCNT2, MGAT5, CP, RNF152, ADAMTS17, TPM1, GHR, ISM1, ANKH, SLC2A13, SLC13A4, MLPH, PRMT9, SYNDIG1, AGPAT4, RBMS1, ITGA9, COL28A1, LYN, TWIST2, PGAP1, COBLL1, ARHGAP6, WNT9A, ROBO1, LHFPL6, ARHGAP28, CLMP, LEPR, COL14A1, FBLN1, NR4A2, SVIL, GRM7, RARB, KDR, HSPG2, PGR, GAS7, FHL2, LAMB1, PLCL1, PDE1A, ANXA1, FRZB, ABCA6, TBX18, XYLT1, FAR2, LRRTM3, LEF1, KCNIP4, MEOX2, JCAD, TACC1, RASSF3, UAP1, ADIPOR2, MXRA5, MYOF, IL18, ITGA11, RBMS3, POU2AF1, FAM20A, PRELP, PRDM6, ZIC1, ADGRD1, SHROOM4, NCOA7, MBP, COL4A2, SLC7A11, TRABD2B, RSPO2, PTGFR, MAN1C1, DCDC2C, ADGRL2, TP63, UACA, MMP16, ENG, DSCAML1, TMOD1, TNXB, REPS2, EPHA7, PTN, HCN1, MDGA2, TENT5A, CXCL12, SEMA5A, CCN1, IGFBP4, STK24, EFNB2, IRAK3, ADAMTS12, CLSTN2, ENTREP2, ACTN1, C7, EVA1C, SPTLC3, COL15A1, GNAL, PRKCB, GATA6, ZNF385D, SLC4A7, CRIM1, NIBAN1, PLA2R1, VCAM1, SLC38A2, COL1A1, COL6A2, COL18A1, TNFRSF21, KLHL29, TMEM71, MYO1B, MGP, DLC1, COL6A3, ADAMTS1, TNFRSF19, RAPGEF4, KHDRBS3, FAT4, KCNE4, MAN1A1, ESYT2, CCNY, ATRNL1, UNC5D, PKP2, ADAM12, PDE1C, TWIST1, AKAP12, SP100, NECAB1, ASPN, RBPMS, F13A1, ACSM3, COL12A1, SCN7A, DLG2, IL15, PIEZO2, ATP1B3, CHSY1, IL34, CYTH3, CENPP, JAG1, COL4A1, FOXP1, L3MBTL4, RUNX2, SH3D19, APBB2, AK5, NGF, HSD11B1, SLC6A12, WDR86, LRCH1, GNG2, CLEC1A, TPM4, ISLR, LTBP2, FBLN5, EMCN, FRMD4B, ITGA1, BMP6, ITGBL1, SLC6A20, LAMC3, ELMO1, VIM, EPHA3, TPRG1, CCDC200, CFH, SLC7A2, PHLDA1, THBS1, BACE2, OXR1, EPB41L4A, MAN2A1, SSBP3, KCNQ3, CHSY3, VCL, PRKAG2, ARHGAP29, GPC6, ROR2, HECW1, CREB5, PID1, ABCA8, KLF6, COL4A4, CCN2, CCSER1, GULP1, PKNOX2, ROR1, ITIH2, LRFN5, TAFA2, IL16, ANO3, GMDS, NDRG1, OSMR, ITGA10, AGMO, LHFPL2, KCNS3, STARD8, ZFHX3, WWTR1, CLIC6, PDE7A, COLEC12, ALDH1A2, CMSS1, IMMP2L, DOCK9, MAMDC2, GLCE, ARHGAP10, COL11A1, CYP1B1, KCNIP1, VIPR2, CACNA1D, NXN, VIT, ARHGAP24, MEDAG, RASAL2, UBASH3B, SVEP1, FLVCR2, ITGA8, FGF10, PLA2G4A, F3, LAMA2, NRG1, SYNPO2, CALCRL, CD55, APOLD1, FN1, ZNF536, KLHL13, SCARA5, NOX4, SLC16A12, ALDH1A3, TFPI, PALD1, SLC12A2, COL4A6, SEMA3C, NID2, CNTN4, ABCA9, ABTB2, ACTN4, PAPPA, UNC5C, FGF13, CLDN1, THSD4, COL23A1, SLC22A3, ADH1B, SRGAP2, ERRFI1, RCAN2, NRP1, NKD1, ABCA13, RALGPS2, FOXP2, EPB41L3, FGD5, ANGPT1, SLC20A2, STK39, IFI44L, SETBP1, FBXO32, PTPRM, PKP4, COL5A2, PHLDB2, RASGRF2, HERPUD1, CRISPLD2, PLD1, MUSK, ANK3, FBLN2, ARHGAP20, CEBPD, ACTA2, RUNX1, ANO2, LINGO2, ANKRD33B, BACH1, LPAR1, YBX3, TXNIP, IGF1R, SYT1, FOXC1, EPS8, IGFBP6, MTSS1, SLC19A1, SYNE2, IQGAP2, TMEM132C, RND3, RNF220, SLC5A5, PLAGL1, CTNNB1, EDN3, NR4A3, GABARAPL1, FLRT2, CMKLR1, GLIS1, APOD, PTEN, DOCK8
Column: 41380_2022_1796_MOESM3_ESM.xlsx-Fibroblasts-gene
Caption: comparisons with the Bonferroni method. Marker genes per cluster are provided in S. Table **3**  Supplementary Table 3

Genes (544): NFKBIA, ICAM1, TM4SF18, AFF3, PTPRK, TBX3, PKHD1L1, DIAPH2, IGF1R, DKK2, SH3BP5, CCNY, IL1R1, PLPPR4, SLC45A4, CADPS2, PLA1A, MECOM, TIPARP, GBP4, HLF, STK39, RAPGEF1, SH2D3C, PTPRJ, MX2, PDGFB, CCN2, ANKRD33B, GRK5, SYNE2, CLIC5, SAMD12, NR4A2, FBLN5, ITIH5, GALNT15, SCN2A, ID1, DENND3, APOLD1, LIMS2, AKAP12, KANK3, LEPR, LHFPL6, BMP6, PROM1, GRB10, STOX2, RUNDC3B, MYO1D, KLF4, ANKS1A, STARD8, SDK1, CEBPD, BACE2, TFRC, MLKL, SIPA1L2, SMAD9, RASGRF2, PLCL2, LAMA3, CDYL2, DGKH, ARHGEF3, ADGRL2, IGFBP3, MYOF, RAI2, CYP1B1, MGLL, ATF3, SAT1, DLL4, SNED1, PARP14, CXCL2, EPHA3, PSMA1, EDN3, ARID5A, LMCD1, PTMA, MCTP1, TUSC3, ELAPOR2, RERG, TGFBR3, VEGFC, MYO1E, OSBPL10, ZNF385B, SRGN, STK24, NEK5, PPP1CB, TM4SF1, SLC22A23, TCIM, NR4A1, ACVR1, IL18R1, TNFSF10, LRMDA, JCAD, HSPA5, FGR, ROR1, SP100, TMCC3, COL25A1, ATP1A1, ADGRG6, CCN1, HSP90AA1, JAM2, LDB2, RCSD1, FAT4, TBC1D4, MAN1A1, RAMP3, TRABD2A, IFI27, CNKSR3, ISM1, ANO2, SGPP2, PAQR5, SNTG2, GBE1, SHROOM4, TMEM204, PGR, RBM20, FAM241A, MX1, PALMD, HS6ST2, MEF2A, LEF1, ANGPT2, RNASE1, NOS3, PRX, YBX3, NOSTRIN, GBP2, ANXA1, RSAD2, TACC1, SLC39A10, MGAT5, SLC5A4, VWA2, EGFL7, SCARB1, CYTH3, TAFA4, MEF2C, EFCC1, KCNT2, PRELID2, TFPI, VCAM1, ZEB1, SYNJ2, OXR1, ZNF366, BIRC3, LRRC1, PPFIBP1, NUAK1, MYCT1, RIGI, SLC7A1, S100A10, FGD5, STXBP6, PTPRB, IPCEF1, VCL, RNF144B, DUSP1, CYSLTR1, BTG2, SPOCK3, GPCPD1, RGS5, ETS1, MGP, CXCL12, SULT1B1, NET1, ATP8A1, FOXQ1, FOS, ENTREP2, IER2, RIMS2, SLCO4A1, SLC2A3, ESYT2, CLEC2B, KDR, PPM1H, CDH5, B4GALT1, TEC, GCNT2, MMRN1, GMDS, COL4A2, TPM1, PRSS12, SLCO2B1, SLC19A3, PLAT, HEG1, CLDN5, EXOC6, CREM, LY6E, CFH, ZNF385D, ACSL5, SQSTM1, NDRG1, UACA, GNA14, RND3, PTGS2, FRMD4B, ARL15, SMIM3, EFNB2, CD34, ERO1A, RASSF3, H3-3B, MRTFB, ID3, SH3RF3, CNOT6L, CXCL3, ADGRF5, NKD1, RAPGEF2, EPAS1, PTEN, BAIAP2, HLA-E, TNXB, CLIC4, IQCJ-SCHIP1, SLC2A1, MTUS2, LRRC32, ICA1, INPP5D, BNC2, GPR85, WWTR1, RPS6KA3, CYRIB, ITGA1, IGF2BP2, TIE1, AGFG1, ANKRD37, NOX4, CRIM1, SLC16A14, XAF1, ADGRL4, CDKN1A, NAMPT, GREM2, HSPH1, SORBS2, ERG, ETS2, MCF2L, TNFRSF10A, RBMS3, DDX60L, GULP1, SLC4A7, KLF2, TEK, ESAM, TAMALIN, ENPP2, EPS8, BTNL9, MYH9, NHS, MYRIP, LMBR1, FLNB, EPHA4, TGM2, EMCN, RGCC, AFAP1L2, EEF1A1, CD55, ARHGEF28, IFIT3, ST8SIA6, APBB2, ATP10A, PARVB, RASIP1, GCH1, SLC2A13, TRPM6, KCNJ6, PALD1, COBLL1, FILIP1, SLC12A2, RPGR, DEPP1, IL15, ITGA2, MET, SPNS2, TSPAN9, OSMR, CA4, SLCO1A2, KIF26B, TNFAIP8, GATA2, CCDC68, CALCRL, PRKCH, TMEM45B, RFTN1, ANXA3, GBP1, WARS1, TNFRSF10B, NOTCH4, BBS9, ABCC4, SLC7A5, GALNT17, ALPL, RARB, IFIH1, PDE4D, IFITM3, TSC22D1, NCOA7, CLEC1A, RHOBTB1, CEMIP2, ELMO1, ELOVL7, ACTN4, SLC9A2, NFATC2, CCSER1, CDK6, TMEM132C, CP, TPM4, PDE10A, EBF1, SLC1A1, A2M, SH3BGRL2, PROS1, NCALD, EXT1, CTNNB1, HERC2, KCTD8, CAVIN2, BACH1, XKR6, ARHGAP29, SMAD6, CASP10, ATP8B1, RAPGEF4, ITGA6, RASGRP3, FAR2, PODXL, SOX18, PCDH11Y, IFI16, TXNIP, KLF6, EPB41L4A, KYNU, ST3GAL6, RAPGEF5, HMCN1, HSPB1, SLC39A8, SEMA3G, ARHGAP25, LYN, SV2C, PGM5, JAG1, ENTPD1, ZFP36, MTSS1, SETBP1, DNAH14, PAPSS2, SRARP, GIMAP7, ST8SIA4, FLVCR2, SLC38A5, LMO2, PELI1, SLCO2A1, CASP4, SRGAP2, ACER2, PRKCB, ABCG2, PLA2G4A, ST6GAL1, MAFF, TLL1, PECAM1, GLCE, OBSCN, THSD4, RBMS1, SRGAP2B, FOXC1, H2AC6, BACH2, FRAS1, COL18A1, DYSF, EVA1C, HLA-B, GABARAPL1, TES, PKP4, DSP, FOSL2, ARHGAP18, MAN2A1, NHSL2, DISC1, EMP1, PPP1R15A, ITM2A, PCDH11X, DNM3, ADAMTS1, CMTM8, LDLR, EDN1, SSBP3, FOXP1, MYO5C, LRRTM4, IGFBP4, UBC, PTPRM, VIM, EPSTI1, HSPG2, PRSS23, SLC16A1, PIP5K1B, SLCO3A1, DOCK9, PLPP1, CAV1, NRP1, HERPUD1, STOM, MFSD2A, TMSB10, DACH1, FBLN2, ADIPOR2, RP1, PTPRG, ADAMTS6, SLFN12L, PHLDB2, ABCB1, COXFA4L2, PLCB4, IL4R, DUSP5, NXN, ANKH, LRATD1, MSN, B2M, IFI44L, SLC6A6, GNG11, SVIL, TNFAIP3, USP53, GIMAP8, LRCH1, TGFBR2, FLT1, GRB14, FN1, CYYR1, FLI1, SERPINE1, TNFRSF10D, ST6GALNAC3, FGF12, RANBP17, RAPH1, ENG, PDE3B, KCNMB4, CCDC85A, ACTN1, NEDD9, VWF, AFAP1L1, DIPK2B, IRAK3, MAML3, CHSY1, RASAL2, ITGA5, PPP1R16B, SHANK3
Column: 41380_2022_1796_MOESM3_ESM.xlsx-Endothelial-gene
Caption: comparisons with the Bonferroni method. Marker genes per cluster are provided in S. Table **3**  Supplementary Table 3

Genes (423): MYO1E, MNS1, MYRIP, GPC6, FLNB, ENPEP, SNTG2, UBE3D, EPB41L4A, SPATA17, NHS, SPAG6, CCDC13, GULP1, GALNT17, OR14J1, KIAA2012, PCLO, CRISPLD1, WWTR1, CA4, TCERG1L, PDZRN4, DNAH5, DNAH2, ADAMTS3, ROPN1L, RTN1, SORBS2, SLC44A5, TUSC3, HS3ST4, LRGUK, CFAP107, CFAP251, GRIK1, GRIK2, MYO5C, ZIC1, GPR39, SHANK2, CFAP92, IGF1R, DNM3, FAM107B, VWA5B1, SNCAIP, ROR2, CACNA1E, ARHGAP18, COL25A1, TEX9, EXT1, NEK5, CLVS1, TENM3, NNAT, KCNJ3, SH3D19, FREM2, AFF3, SMYD2, CCDC146, OR2J2, DAW1, VEGFC, NDST3, PAK5, ADAMTS17, ECT2L, C1orf87, C10orf67, COL21A1, DNAI4, CAPSL, LEKR1, CFAP221, RERG, CFAP53, DNAH9, ATP8A1, PAX3, CFAP100, JAM3, ADD2, LMX1B, CCDC200, DCDC2, PROS1, TTLL7, NEGR1, HSPH1, CCDC60, CFAP46, RERGL, TTC29, SH3GL3, CFAP77, CACNA1D, ROR1, ACTN4, IQGAP2, C11orf16, NEK11, OPCML, ESR1, EFCAB11, DSCAM, TMEM232, SLC27A6, LMNTD1, RNF43, DRC8, CD36, HTR2C, CLIC6, PPP1R12B, FBXL13, BBS9, TRDN, CLXN, SPAG16, KLHL13, PLEKHA5, L3MBTL4, CCDC170, NEK10, LRRIQ1, AGPAT4, CEP126, COBL, MEIS2, CHRM3, GRIA1, LMO2, CROCC2, PCDH15, NEURL1B, TSC22D1, GABRG3, ANKUB1, CCDC138, STPG2, BARX2, COL5A2, TBL1Y, FSIP1, DNAI7, C5AR1, NTN4, AGBL4, CABCOCO1, FBN2, FAM81B, CMSS1, DPYSL3, CFAP44, RFX3, SPAG1, FAM216B, SLC9C2, PPP1R42, ANXA1, PHACTR1, SPATA6L, PRR29, PROM1, CCDC148, HS3ST3A1, COL28A1, TSGA10, WDR93, SCN1A, MARCHF10, CFAP43, SCIN, NRG1, DNAH12, ANKDD1B, CLSTN2, FANK1, PTPRG, BMP3, CLMN, LRRC9, KCTD8, CREB5, DNAH3, CCDC81, DYNLRB2, RPH3A, RGS22, CNTN3, SATB2, PTPRT, MLIP, SYN2, ABCA13, CFAP95, ODAD1, ALK, TNFRSF11B, KIAA0825, PTPRD, DMD, COL4A6, TMEM163, EBF2, KCNQ5, CFAP210, EVA1C, RSPH1, CFAP157, ODAD2, PLCB4, PCED1B, GPR156, FREM1, CCN1, TMEM132B, ANKRD45, PPFIA2, SLC28A3, RBFOX1, KIF6, C6orf118, KIRREL3, CD24, PRUNE2, TTC34, SSBP3, CSMD3, PACRG, EPHA7, DLEC1, PRKG1, DYNLT5, SPEF2, FGF13, OCA2, DRC3, HS6ST3, CFAP144, MAPK15, TMEM67, CFAP74, FBXL2, MYO3A, ST6GALNAC5, SMOC1, CFAP47, NKD1, DRC1, WDR86, CFAP58, NLGN1, PZP, TTC6, ITGA8, VWC2L, RPGR, TNFRSF19, CFAP299, LRRC71, ADGRV1, DTHD1, MYO5B, RHOBTB1, MYO16, CCDC175, MARCHF1, MRAP2, CFAP73, USP43, RALGPS2, NRG4, FRMPD4, CFAP69, DNAH10, GALNT3, SVEP1, SCN9A, EYA4, CERKL, PTPRK, CRB1, RSPO2, TEKT1, DGKI, DNAH6, LINGO2, KSR2, CCSER1, MYLK3, ADGB, CFAP52, ANKS1A, NKAIN2, ARHGEF28, HYDIN, CFAP97D2, CDK6, TGFB2, MUSK, ATRNL1, KCTD16, LRRC63, IL5RA, DNAI3, POU2AF1, DNAH7, GLIS3, CFAP57, FBXO15, DOC2A, PPM1E, GALNT13, COL5A1, TNXB, SDK1, ZNF536, CFAP20DC, DNAI2, PTPN3, RNF220, NMNAT2, REEP1, SLC47A2, PGM5, STRBP, CSPP1, IQCH, DCDC1, TRPC6, LMX1A, SPATA18, KCNMB4, ERICH3, DNAI1, GRIN2A, PLXNC1, SPAG8, TTC23L, GDA, FHIP1A, CFAP61, GREB1L, NELL2, NOS1AP, AK9, COL8A1, TAFA2, PAX7, MOXD1, CUBN, BMAL2, DYNC2H1, FGF14, PPP1R14C, CCDC30, HOATZ, SETBP1, FHAD1, VWA3A, ADGRL2, AIM2, AGBL1, NFATC2, ADGRD2, SV2C, CFAP65, DNAH11, MMP16, PPIL6, PTPRQ, SEMA5B, C12orf42, STOX2, DNAAF1, ARMC3, C8orf34, PTPRC, TG, EFHC2, RASSF9, SPAG17, FOXP2, GAS7, ROBO2, PALM2AKAP2, LRRIQ3, CFAP54, DPP10, RASAL2, KIAA1549L, EFCAB6, ABCB11, ZBBX, ULK4, PLCH1, CFAP45, VWA3B, CACNA1A, KCNMA1, AK7, C7orf57, CAPS, NCALD, IL16, MAP3K19, CFAP70, GRIP1, PPP1R15A, KCNE1, SYT16, CFAP96, LRRC74B, P3H2, KIF26B, SLIT2, CSMD1, B3GLCT, UNC79
Column: 41380_2022_1796_MOESM3_ESM.xlsx-Ependymal-gene
Caption: comparisons with the Bonferroni method. Marker genes per cluster are provided in S. Table **3**  Supplementary Table 3

Genes (375): GRM3, IGFBP6, SLC12A7, PTPRK, ISM1, NXN, LRCH1, BMPER, ARHGAP20, RGS4, DLEU7, LIN7A, ABCA9, CTNNB1, TMOD1, IRAK3, CCDC3, CFH, EDIL3, RAPGEF1, FOXC1, ZFHX3, L3MBTL4, MTSS1, KANK4, IGFBP7, OPCML, ROBO2, BGN, CSF1R, SP100, SMIM3, CNTN4, EVA1C, NOSTRIN, GRK5, CYSLTR2, SLC2A13, SLC22A3, KCNS3, KCNE4, SH3KBP1, ESAM, ASPN, PAPSS2, STK39, PDE1A, PTEN, HEYL, SETBP1, RBPMS, TNFRSF21, PDE5A, FGF12, ABTB2, TBX3, FRMD3, TINAGL1, CMTM8, TPM4, EMCN, ACTN4, BACH1, KIRREL1, FOXP2, JAM3, COL1A2, DYNC1I1, AGFG1, RCSD1, NEURL1B, MYO1B, INPP4B, GABRE, IL1R1, GPER1, APOLD1, SH3RF1, CYTH3, GLYATL2, TBX15, SORBS2, FRZB, TXNIP, FOXQ1, PID1, RBMS3, MPPED2, TRPC3, SLCO3A1, PLXDC1, EPB41L3, ZEB1, COLEC12, MCAM, PRR16, PLD5, KITLG, GPCPD1, ANPEP, RBMS1, MEF2A, EDNRA, RNF152, EBF1, AFAP1L2, SCARB1, DOCK9, PLCL1, SLC38A11, ENG, GUCY1A2, LAMC3, PRLR, HLF, DACH2, A2M, ADGRD1, SLC19A1, NID2, TTLL7, NTN4, KHDRBS2, COL4A1, DAB1, ACVR1, XAF1, KANK3, SMYD3, PRKCH, RERG, CA4, TRPC6, NCALD, CSPG4, RAPGEF5, TGFBR2, PLCL2, SLC6A1, TESC, CA2, SLC2A3, GALNT14, DOK6, C11orf96, ETS1, DGKH, DOCK8, IFITM3, COL18A1, SNRK, CNTN6, DACH1, HES4, TBL1Y, SH3D19, UNC5C, PLPP1, GMDS, VCL, FHL5, ARHGAP29, PRELP, DMD, SLC6A17, EPAS1, NHSL2, PLA2R1, PTN, DLC1, RBM20, IMMP2L, SLC6A12, KLHL29, EPSTI1, CNTNAP5, ABCA10, NHS, CCDC102B, RUNX3, CALD1, SORCS1, P2RY14, SYNE2, FN1, PPARGC1B, THSD7B, SLC6A13, ITGA4, STK24, APOD, ARHGAP15, RGS5, CHSY3, GPC6, ITGA1, EPB41L4A, PTH1R, CPM, GBE1, ABCA8, ENPEP, ANO3, PLCB4, MYO1D, CERS6, MRTFB, POU6F2, TBX18, TNFAIP8, H3-3B, TSC22D1, PTMA, RASAL2, RAPGEF2, LDB2, ANKRD33B, TRPC4, PDE2A, XKR6, JCAD, SLC38A2, KLF6, SLIT3, BBS9, AFF3, SLC22A23, GCNT2, ACTA2, SEMA5A, NIBAN1, KCNT2, COL24A1, CDK6, SLC35F1, TFPI, NOTCH3, PAG1, ITIH5, PALD1, COL6A2, VIM, KCNAB1, DSCAML1, COXFA4L2, CALCRL, WDFY4, CDH6, CACNA1C, NKD1, MYH9, EDA, COL14A1, HIGD1B, LBH, MYOCD, TBC1D4, SLIT2, IL34, LEF1, LZTS1, CAV1, NUAK1, CPED1, SLC12A2, GABRB2, TACC1, ADGRL2, MSN, GPC5, PPFIBP1, ADARB2, LRFN5, SLC20A2, STARD8, PCBP3, GUCY1A1, SVIL, LRRC32, COBLL1, ATP8B1, PIP5K1B, HLA-B, NID1, CLMN, GJC1, SRGAP2, ITGA10, TRABD2B, FAM107B, STAC, RASGRF2, RAPH1, FRAS1, LYN, RNLS, EPS8, TBX2, GNG11, JAG1, ROR1, SLC30A10, B2M, COL4A2, NEDD9, ELOVL5, RIPOR3, DCN, TSPAN9, PDE1C, RUNX2, TMEM204, PTPRG, FAR2, DENND3, PRKG1, OBSCN, DNAH11, TIMP1, ADGRF5, ARHGAP10, MYOF, DIAPH2, NPY1R, CRIM1, GRM8, MMP16, LAMA2, UACA, PLCE1, PPM1E, ZIC1, FAM241A, RFTN1, ARHGAP6, GHR, PDGFRB, ABCA6, TIMP3, SMOC2, RHOJ, RAI2, STAT4, COL4A3, PLAC9, GULP1, DISC1, CENPP, TPM1, CTNNA3, FBLN1, MAN2A1, FAM162B, RARB, RERGL, DGKB, RAPGEF4, COL4A4, IL1RAPL1, MEF2C, PDE3A, RGS7BP, MAML3, ARRDC4, APBB2, MYL9, FOXP1, LPL, MGLL, RCAN2, PHLDB2, TP63, SH2D3C, PDE7B, MGAT5
Column: 41380_2022_1796_MOESM3_ESM.xlsx-Pericytes-gene
Caption: comparisons with the Bonferroni method. Marker genes per cluster are provided in S. Table **3**  Supplementary Table 3

Genes (369): PLD5, A2M, TPM1, TMOD1, CACNA1C, ANK3, DMD, FREM1, EBF1, PARM1, PRKCH, APOLD1, PLCL2, NR4A1, IGF1R, EDNRA, PDE1C, AKAP12, GULP1, VIPR2, SLC8A1, STAC, SDK1, IGF2BP2, ELOVL5, TSPAN9, PAPPA, COL6A3, PPP1CB, MYO1B, ITGA5, FN1, MYO3A, RAPGEF4, PLXDC1, ATP10A, TINAGL1, TBX3, NHS, UNC5C, TENT5A, RBM20, CACNA1A, SLC22A3, ACTN1, CCN1, ESAM, BACH1, CNN1, HEYL, LRRC32, EXT1, MYOCD, GPCPD1, RCSD1, UNC13C, MYH9, HMCN1, LBH, CTNNA3, OSMR, SVIL, COL5A2, MYH11, GPC3, FBXO32, ARHGAP29, SERPINE1, DOCK10, PHLDB2, SYNPO2, COL1A2, YBX3, CDK6, RFTN1, SORBS2, RUNX1, SLC16A7, CMKLR1, JAG1, TIMP3, IQCJ-SCHIP1, THSD7B, NTF3, LAMC1, COL14A1, IL4R, GUCY1A1, TNFAIP8, PTEN, ARHGAP10, FGF10, PTPN3, DACH1, PDE3A, PTMA, CDKN1A, ROBO1, PLCL1, ZNF536, SLC7A2, CRISPLD2, SETBP1, NOTCH3, SLIT2, CLIC4, KLHL29, RBMS3, GABRA4, SLCO3A1, SLC2A13, FAT4, LMOD1, TACC1, ELL2, FILIP1, COL4A2, UAP1, COL4A3, IL1RAPL1, DOK6, DGKH, NMNAT2, RYR2, TGM2, RIPOR3, MYOF, FBXL2, CPED1, PALM2AKAP2, PPARGC1B, NPY1R, SLC4A7, GMDS, FRMD3, ERO1A, GRB10, KCNT2, GRK5, MEDAG, DUSP1, SRGN, NEXMIF, LRCH1, NID1, KIRREL1, TRPC6, CACNB2, SEMA5B, KCNAB1, LIMS2, DENND3, RAPGEF1, SLC38A11, FLNB, PLCB4, PTH1R, NR4A3, SH3D19, LDB3, CDH6, PDE1A, COL4A1, ARHGEF28, ENTREP2, MGLL, ACTA2, CADPS2, PGM5, AFF3, MPPED2, GRIN2A, EPS8, PLD1, C11orf96, THBS1, SLC2A3, MAMDC2, LAMA3, PLA2R1, CCDC3, CNTN4, WDFY4, FOSL2, OPCML, PIP5K1B, COL5A1, CLSTN2, PRLR, HECW2, ITGA9, SP100, OXR1, PHACTR1, MAML3, ZNF331, PDE5A, IGFBP4, NCALD, RARB, GABRE, KHDRBS3, MBP, KLF6, TSPAN2, MCAM, NEURL1B, OCA2, CPM, BCAS2, PALD1, PDE4D, COL1A1, TRABD2B, TTLL7, LHFPL2, PCED1B, SCN2A, HSPA5, ANGPT2, TRPC4, ADAMTS1, SH3RF1, MYO1D, IGFBP7, SLC20A2, PTPRG, RPS6KA3, GJC1, CSPG4, SRGAP2B, TRPC3, CAV1, DLC1, NUAK1, XKR6, FRAS1, PTPRQ, INPP4B, EPB41L4A, NRP1, MAN1A1, STK24, ITGBL1, FHL2, ADAMTS15, AFAP1L2, RNF152, FOS, COL3A1, BGN, SH3KBP1, ZEB1, PRMT9, NLGN1, ARHGAP28, DACH2, CRIM1, ANKRD33B, RERG, PDGFRB, CFH, NR4A2, SH3RF3, RASSF3, NHSL2, DCDC2C, GEM, NTN4, MCF2L2, STAT4, LMCD1, IGFBP5, RAPGEF5, ARHGAP15, VIM, NXN, SLC24A3, MYL9, BACE2, ESYT2, HES4, SSBP3, L3MBTL4, ITGA1, VGLL3, FRMD4A, RUNX3, SLIT3, DIAPH2, TFPI, SNTG1, CASQ2, COL13A1, PRKG1, PROS1, CHSY3, PRR16, SLC38A2, BTG2, CALD1, ERRFI1, SH3BP5, NET1, ADAMTS6, MYO1E, ADGRL2, TPM4, ARHGAP6, SMOC2, EDIL3, ARHGAP20, ATP1B3, SCN3A, ATP8B1, COBLL1, NIBAN1, JAM3, MRTFB, LPAR1, GBE1, IMMP2L, NKD1, APBB2, SYNE2, CYTH3, PRICKLE1, GPC6, SNCAIP, ACTN4, HSPG2, RASAL2, TBX2, PRDM6, ITGA8, FHL5, CCDC200, COL18A1, SIPA1L2, RGS7BP, NAMPT, PPP1R15A, FAM162B, ZFHX3, EVA1C, IL34, VCL, STK39, ITGA11, SLC19A1, DYNC1I1, SEMA5A, AJAP1, PTGIS, RBMS1, RCAN2, CCDC102B, EXOC6, CLMN, COL8A1, SLC6A17, ITIH5, ETS2, ATF3, TBX18, COL6A2, SLC14A2, CNTN5, RBPMS
Column: 41380_2022_1796_MOESM3_ESM.xlsx-SMCs-gene
Caption: comparisons with the Bonferroni method. Marker genes per cluster are provided in S. Table **3**  Supplementary Table 3

Genes (322): GPC6, MTMR7, RALGPS2, CCDC81, PDZRN3, GPRC5A, SEZ6L, HSP90AA1, COL24A1, TGFB2, SLC9A2, COL6A2, RHOBTB1, CLIC6, ADAM12, ANXA1, SPTLC3, NIBAN1, MPPED2, CLEC1A, BMP6, NDST4, ADGRL2, STEAP4, NECAB1, GNAL, GLCE, ULK4, IPCEF1, VWA5B1, UBC, CLMP, LEPR, NPNT, CYP3A5, RARB, SVIL, WWTR1, ANKDD1B, ITGA11, SLC6A20, IER2, ARHGAP10, SLC24A3, CHSY3, TNFRSF11B, ARHGAP20, PAQR5, TRABD2B, NLGN1, FILIP1, PCDH11Y, PEX5L, FOXC1, NMNAT2, GADL1, TP63, PIK3R5, PIEZO2, ADAMTSL3, HS3ST4, ACTN4, CEBPD, BACH2, PLAGL1, CYTH3, SLC7A2, PDE10A, SLC38A2, TXNIP, TUSC3, HECW2, PLPPR4, FOXP1, CEMIP, ASIC2, RANBP17, NAMPT, RBMS1, PLCL2, SCN9A, EFNA5, GUCY1A1, IL4R, GALNTL6, LAMB1, PDZRN4, NXN, CCDC68, SYNDIG1, ENPP6, GABRE, SCARA5, B2M, RYR2, OPCML, BTNL9, ID3, LINGO2, FOS, PPP1R15A, YBX3, NID2, SLC26A2, CD55, GCNT2, OSBPL10, IGFBP6, AGMO, SLCO2A1, FGF12, MET, PPP1CB, DSP, FGD5, LRFN5, COL11A1, GMDS, BICC1, SNED1, MTUS2, SEMA5A, PLXNC1, COL1A2, ITGA5, TIMP1, ABCA10, KHDRBS2, PLEKHG4B, GCH1, SLC22A23, VIM, SETBP1, GRM7, JAM3, SVEP1, CPED1, PRDM6, SLIT2, HSPA5, ITGA10, ARRDC4, SLC16A7, TIPARP, UNC5C, BNC2, ANK3, NR4A1, COL5A2, SFRP2, CHRM3, PRELID2, PPM1H, IGF1R, TBX15, CREB3L2, USP53, ASS1, JCAD, SP100, FLNB, GALNT3, EXOC6, CACNA2D3, PLXNA4, EXT1, ATF3, SH3KBP1, PCBP3, EIF4A3, MAML3, AFAP1L1, DLGAP2, TMSB10, ZNF804B, STK39, PCDH15, CALD1, L3MBTL4, SLC1A1, TRPC3, SLC4A4, EDIL3, OBSCN, CCSER1, ST6GALNAC5, HMGCS1, EPHA7, NHS, NR4A2, ITGBL1, UACA, GRK5, NR4A3, HECW1, CACNA1D, PDGFD, DCDC2C, SNCA, STXBP6, REEP1, PLCE1, SYNJ2, PDE1A, EYS, NKD1, EGR1, CMSS1, PARP14, ZNF536, ZFP36, FAM20A, PLA2R1, SNTG2, WDR86, SYT1, DOK6, UNC13C, MYH9, ABCB1, ITIH2, UAP1, FAT4, KCNJ2, RHOJ, PKP2, SLC12A2, FSTL4, KCNMA1, CADPS2, SMAD6, DOCK9, HERPUD1, RASSF3, ATP8B1, TACC1, SLC47A1, NRP1, NDRG1, MBP, ALPL, SH3BP5, REPS2, COL5A1, ESYT2, COL4A3, APBB2, FOXP2, KCNK1, MCTP2, PHLDB2, FBN2, PGR, FGF10, TMOD1, LEKR1, TPM4, GHR, NHSL2, KCNE4, FHIP1A, DNAH14, B4GALT1, ANKRD33B, VCAN, THSD4, H3-3B, CERS6, PRKCH, LPAR1, SLC26A7, OGN, DSCAML1, CREM, CSF2RA, SULF1, BMAL2, CRIM1, MLPH, CDON, MDGA2, FN1, JAG1, FBXO32, PPFIBP1, CYYR1, PTGDR, DRC7, CENPP, IGFBP5, CACNB2, FOSL2, SLC6A6, RASGRF2, AGBL1, DUSP1, COL8A1, C8orf34, VCL, COL23A1, CHODL, AHCYL2, ERC2, BTG2, SLC45A4, ARHGEF28, SLC16A14, HDX, SLIT3, ZFHX3, ST3GAL6, GRB10, STPG2, KANK4, MYO5B, CYP1B1, SLC27A6, NXPH1, SAMD4A, PRMT8, TNFSF10, SGPP2
Column: 41380_2022_1796_MOESM3_ESM.xlsx-MSCs-gene
Caption: comparisons with the Bonferroni method. Marker genes per cluster are provided in S. Table **3**  Supplementary Table 3

Paper: PMC9734060 (part 1 of 3)
